Gene lists read by software from the paper's tables and supplementary files (Rummagene). Names were converted to human gene symbols, whatever the organism studied; row order is not kept.

Genes (27): ABHD13 ABHD17A AKT1 FASN GSTM1 GSTO1 HDAC10 KAT2B KAT5 MARCHF5 MARCHF7 MUL1 NLRP3 PLK4 PRKG1 PTPN11 PTPN22 SENP7 SIRT2 TNFAIP3 TRIM50 UBE2I YOD1 ZDHHC12 ZDHHC17 ZDHHC5 ZDHHC7
Column: 12964_2025_Article_2426.nxml-Table_1-PTMs

Paper: PMC12512599
